Paper: PMC11011216
Gene lists read by software from the paper's tables and supplementary files (Rummagene). Names were converted to human gene symbols, whatever the organism studied; row order is not kept.

Column: main.nxml-Table_3-Unnamed_0; main.nxml-Table_5-Unnamed_0
Genes (5): CD6, C4A, CD1A, C5, C2
